Gene lists read by software from the paper's tables and supplementary files (Rummagene). Names were converted to human gene symbols, whatever the organism studied; row order is not kept.

Genes (6): CLIC1, GPANK1, PPP1CB, BAG6, PRB3, C6orf47
Column: ijms-25-13584.nxml-Table_3-Genotypes

Paper: PMC11677599
